Source: Rummagene, which extracts columns of genes from supplementary tables. Genes are given as human symbols even where the study used another organism, and not in the table's order.

Genes (2044): A2M AASDH AASS ABCA1 ABCA2 ABCA8 ABCB1 ABCB10 ABCB7 ABCC2 ABCC9 ABCD2 ABCD3 ABHD1 ABHD13 ABHD14B ABHD15 ABHD17B ABHD2 ABHD3 ABHD5 ABI1 ABTB2 ACACB ACAN ACAP2 ACBD5 ACER3 ACOX1 ACOX2 ACP6 ACSBG1 ACSL3 ACSM5 ACSS1 ACSS2 ACTL6A ADAM10 ADAM17 ADAM28 ADAM9 ADAMTS1 ADAMTS4 ADAMTS6 ADAMTS9 ADAMTSL4 ADD3 ADNP ADO ADORA2B ADRB2 AFAP1L1 AFF4 AGO1 AGO3 AGPAT5 AGPS AGTRAP AHCYL1 AHCYL2 AHNAK AHR AIF1L AKAP7 ALDH4A1 ALDH6A1 ALG6 ALKBH1 ALOX15 ALOX5 ALPL AMER2 AMMECR1 AMMECR1L AMOTL2 AMPD3 ANGEL2 ANGPT2 ANKIB1 ANKRD13A ANKRD13C ANKRD28 ANKRD40 ANKRD50 ANLN ANO4 ANP32E ANTXR1 ANTXR2 ANXA4 ANXA5 AOX1 AP1S2 AP3M1 AP4E1 APAF1 APBA3 APH1A APLNR APOBR APOD APOL3 APOL6 APPL2 AQP4 AQP6 AQP9 ARAP2 ARC ARG2 ARGLU1 ARHGAP11A ARHGAP23 ARHGAP24 ARHGAP27 ARHGAP30 ARHGAP31 ARHGAP5 ARHGEF10 ARHGEF19 ARHGEF26 ARHGEF37 ARHGEF40 ARHGEF6 ARIH2 ARK2N ARL11 ARL5A ARL5B ASB4 ASCC3 ASCL1 ASF1A ASPA ASPH ASPN ASRGL1 ASTN2 ASXL2 ATAD2B ATF1 ATF7 ATF7IP ATG3 ATG4A ATL2 ATL3 ATM ATOH8 ATOSA ATP10B ATP10D ATP11A ATP11B ATP11C ATP13A3 ATP2C1 ATP6V0A2 ATP6V0E1 ATP7A ATP8B4 ATXN1L AZIN1 B2M B3GALNT2 B3GAT2 B3GNT5 B4GALT1 BACH1 BACH2 BAMBI BARD1 BATF2 BAZ1A BAZ2B BBS10 BBX BCAR3 BCAS1 BCKDHB BCL2L14 BCL6 BHLHE41 BICC1 BICD1 BIRC2 BKGD BMI1 BMP2K BMPR1A BMPR1B BNIP2 BORA BPNT2 BRCA1 BRWD3 BTN3A1 C10orf105 C10orf90 C12orf60 C18orf54 C1GALT1 C1GALT1C1 C1QL2 C1orf198 C1orf54 C1orf56 C21orf91 C2orf42 C2orf66 C2orf68 C3 C3orf62 C3orf70 C4B C4orf33 C5orf15 C5orf63 C6orf120 C6orf141 C6orf62 C9orf43 C9orf85 CA14 CA2 CA5B CAAP1 CADM2 CALCRL CALD1 CALU CANX CAPG CAPN2 CAPZA1 CARD10 CARD6 CARD9 CARNS1 CASKIN2 CASP2 CASP7 CASQ2 CAT CAV1 CAV2 CBFB CBL CBLB CBX5 CCDC126 CCDC141 CCDC152 CCDC167 CCDC50 CCDC81 CCDC82 CCDC88A CCNE2 CCNG1 CCNH CCNJ CCNL1 CCNL2 CCNT2 CCNYL1 CCP110 CCPG1 CD109 CD164 CD22 CD226 CD2AP CD300A CD33 CD38 CD40 CD46 CD69 CD82 CD9 CD93 CDC14A CDC23 CDC42BPA CDC42EP1 CDC42EP2 CDC50A CDC73 CDCA7L CDH19 CDH20 CDK19 CDK5RAP2 CDKAL1 CDKN1B CDKN2B CDR2L CECR2 CENPB CENPL CENPQ CEP104 CEP43 CEP85L CEP97 CERCAM CERS2 CFAP96 CFL2 CGNL1 CH25H CHD1 CHD7 CHDH CHI3L1 CHODL CHORDC1 CHPT1 CHRNA6 CHRNB3 CHST3 CHST9 CHSY1 CHTOP CHUK CIITA CILK1 CKLF CKMT2 CLCC1 CLCN2 CLCN5 CLDN11 CLDN15 CLDND1 CLEC2D CLEC7A CLIC4 CLINT1 CLK1 CLK3 CLK4 CLMN CLN5 CMTM5 CMTM6 CNDP1 CNEP1R1 CNIH1 CNIH4 CNKSR3 CNN3 CNOT10 CNP CNTF CNTN2 CNTRL COL27A1 COL4A1 COL4A6 COX20 CP CPD CPEB4 CPED1 CPM CPNE3 CPOX CPSF6 CPT1A CR1 CRADD CREB1 CREB3L2 CREB5 CREBZF CRK CRLF3 CRTC3 CRY1 CRYAB CRYBG3 CSF2RA CSF3R CSGALNACT2 CSNK1A1 CSNK1G1 CSRP1 CTBS CTDSP2 CTDSPL2 CTNNA1 CTNNA3 CTSO CTTNBP2NL CUL3 CUL5 CUX1 CXCL12 CXCL14 CYBRD1 CYFIP1 CYP27A1 CYP2J2 CYP4V2 CYP7B1 CYTH1 DAAM2 DAPP1 DAZAP2 DBNDD2 DBR1 DBT DBX2 DCAF17 DCBLD2 DDHD1 DDIT4L DDO DDR1 DDX11 DDX17 DDX3Y DDX5 DDX59 DDX60 DECR1 DEGS1 DENND2D DENND4C DENND5A DEPDC7 DERA DGKD DHTKD1 DIABLO DICER1 DIMT1 DIP2A DLG1 DMTF1 DNA2 DNAAF2 DNAJC22 DNAJC3 DNASE1L2 DNHD1 DNM2 DOCK1 DOCK10 DOCK11 DOCK4 DOCK5 DOCK8 DOT1L DPH3 DPY19L3 DPY19L4 DRAM1 DRAM2 DRAXIN DRC8 DSCC1 DST DTNA DTWD2 DTX3L DUS3L DUSP10 DUSP16 DYNC1LI2 DYNLT1 ECM2 ECSCR EDA EDA2R EDEM3 EDIL3 EED EFCAB13 EFCAB14 EFCAB5 EFHC1 EFHD1 EFS EGLN1 EIF2AK2 EIF4EBP2 EIF4G2 ELAPOR2 ELAVL1 ELF1 ELK3 ELL2 ELMO3 ELMOD2 ELMOD3 ELOVL1 ELOVL5 ELOVL7 ELP4 EMC8 EMCN EML3 EMP1 ENDOD1 ENPP1 ENPP2 ENPP4 ENPP6 ENTPD1 ENTPD2 ENTPD5 EPB41L2 EPHB1 EPS8 EQTN ERAP1 ERBB3 ERGIC2 ERI1 ERLIN2 ERMN ERMP1 ERP44 ESAM ESCO1 ESCO2 ETNK1 ETS1 ETV3 EVC EVI2A EVPL EXD2 EXOSC3 EXPH5 EYA1 EYA4 EZH2 F3 FA2H FADS1 FAM107A FAM107B FAM111A FAM114A1 FAM120A FAM120C FAM124B FAM135A FAM149B1 FAM178B FAM199X FAM20A FAM53B FAM76B FAM91A1 FAR1 FAS FASTKD1 FAT1 FBXL3 FBXL7 FBXO15 FBXO3 FBXO30 FBXO32 FBXO5 FBXO8 FCHO2 FCRL5 FERMT2 FES FGD3 FGD4 FGD6 FGF1 FGF2 FGFBP3 FGFR2 FGFRL1 FHIP1A FIBIN FIGN FIGNL1 FKBP14 FKBP7 FLNC FLRT2 FLT1 FMNL2 FMNL3 FMR1 FNBP1 FNDC3B FNIP1 FOLH1 FOLR2 FOSL1 FOXJ1 FOXN3 FOXO4 FOXS1 FPGT FRMD4B FRMD5 FRMD6 FRS2 FRYL FSD1L FUBP1 FUBP3 FUS FUT9 FYCO1 FYN FZD4 FZD6 FZD8 G2E3 GAB1 GAB2 GAB3 GABPA GABPB1 GABPB2 GABRG1 GAL3ST1 GALC GALNT1 GALNT6 GANC GARRE1 GAS1 GAS2L3 GATA2 GATAD2A GATM GBE1 GBP3 GBP5 GCDH GCFC2 GCLC GCLM GDF11 GFAP GFPT1 GGCX GIMAP4 GINM1 GIPC3 GIPR GJA1 GJB1 GJC2 GLB1L GLIPR1 GLP1R GLTP GLUL GM2A GMEB1 GNA12 GNA13 GNAI3 GNG11 GNG12 GOLGA1 GOLGA4 GOLGA7 GOLIM4 GOSR1 GPAM GPBP1 GPBP1L1 GPCPD1 GPM6B GPR137B GPR161 GPR183 GPR37 GPR37L1 GPR39 GPR62 GPSM3 GPT2 GRTP1 GSAP GSN GTF2A1 GTF2H2C GTF3C3 GXYLT1 HAPLN1 HAPLN2 HAPSTR1 HAUS3 HAUS5 HBP1 HDAC1 HDX HEATR5A HEATR6 HEG1 HELB HELQ HEPACAM HEPH HEY2 HFM1 HGF HHAT HHIP HIGD1B HIP1 HIP1R HIPK1 HIPK2 HLA-DRB5 HMBOX1 HMCN1 HMGN1 HNMT HNRNPA2B1 HNRNPF HNRNPH1 HNRNPH3 HOMER3 HOOK3 HPN HPS5 HS2ST1 HS3ST3A1 HSD17B1 HSD17B12 HSD17B7 HSDL2 HSPA1L HTRA1 HUS1 HYAL2 HYCC1 HYPK IBA57 ICAM2 ICOSLG ID2 ID4 IDH1 IFI44 IFI44L IFIH1 IFIT3 IFNAR1 IFRD1 IFT80 IFT88 IGFBP5 IGIP IGSF11 IKBKB IKZF1 IKZF2 IKZF5 IL12RB1 IL15RA IL17RB IL18 IL1RAP IL33 IL33R IL6ST IMPA2 INHBB INO80D INPP4B INSIG2 INSR INTS7 INTS9 INTU IPMK IPO8 IQGAP1 IREB2 IRF1 IRF7 IRF9 ISG15 ITCH ITGA4 ITGA6 ITGAL ITGAM ITGAV ITGAX ITGB1 ITGB1BP2 ITGB2 ITGB4 ITGB8 ITK ITPKB ITPR2 ITPRIPL1 IVNS1ABP IYD JADE3 JAG1 JAK2 JAM2 JAM3 JDP2 JRKL JUP KANK1 KANK2 KANSL1L KAT2B KAT6A KATNA1 KATNBL1 KBTBD8 KCNE3 KCNH8 KCNJ10 KCNJ2 KCNMB1 KCNMB3 KCTD18 KCTD3 KDM1B KDM5A KDM5D KDM6A KDM7A KDR KEL KHNYN KIAA0232 KIAA1958 KIF13A KIF13B KIF19 KIF1C KIF20B KIF5B KIF6 KITLG KLF11 KLF2 KLF3 KLHDC1 KLHL20 KLHL24 KLHL27 KLHL32 KLHL4 KLHL5 KLHL9 KLK6 KMT2C KRCC1 KREMEN1 L3MBTL4 LACTB2 LAMA1 LAMB2 LAMC1 LAMP1 LAMP2 LANCL3 LAP3 LARP4 LAT LATS1 LATS2 LAYN LBR LCA5 LCORL LCP1 LDLRAD3 LDLRAP1 LEF1 LEKR1 LEPROT LGALS3 LGR4 LGR5 LHFPL3 LIMCH1 LIMD1 LIN7C LIPE LITAF LLGL1 LMBRD1 LMOD3 LMTK1 LONRF3 LOXL2 LPAR1 LPAR4 LPAR6 LPGAT1 LPP LRCH2 LRCH3 LRIF1 LRIG3 LRP10 LRP2BP LRP4 LRP6 LRR1 LRRC1 LRRC58 LRRC63 LRRCC1 LRRK2 LSM14A LSM5 LSMEM1 LSS LTBP1 LTBP2 LUC7L3 LUM LYL1 LYPLA1 LYSMD3 LYVE1 LZIC MACC1 MACF1 MAG MAGT1 MAL MALRD1 MALT1 MAN1A1 MAN2A1 MAN2A2 MANEA MAP3K1 MAP3K11 MAP3K2 MAP3K7 MAP3K8 MAP4 MAP4K3 MAP4K4 MAP4K5 MAP6D1 MAP7 MAP7D3 MAPDA MAPK6 MAPRE1 MARVELD1 MAT2A MAVS MAX MBD4 MBIP MBNL1 MBNL2 MBNL3 MBOAT1 MBP MBTPS2 MCAM MCC MCCC2 MCM7 MDFI MDFIC MDM2 MDM4 MECOM MED13 MED20 MEGF10 MEIS1 MEMO1 METAP1D METTL14 METTL17 METTL21A METTL25 METTL25B METTL4 MEX3C MFAP3L MFSD8 MGME1 MGST1 MIB1 MICALL1 MID1IP1 MIER1 MIER3 MIOS MITF MKLN1 MLC1 MLH3 MLKL MMAA MMGT1 MMP14 MMS22L MNDA MOB1A MOB1B MOB3B MOBP MOG MON1B MOSPD1 MOSPD2 MPLKIP MPST MPV17L MPZL1 MPZL3 MRO MRPL48 MS4A14 MS4A6A MSANTD2 MSH5 MSI2 MSL2 MSN MSR1 MSRB3 MSTN MSX2 MTCP1 MTF2 MTFR1 MTHFD2 MTHFD2L MTHFSD MTMR10 MTMR2 MTMR6 MTSS1 MTTP MTURN MTUS1 MUTYH MVP MX1 MXI1 MYBL1 MYCT1 MYH14 MYH7B MYNN MYO10 MYO18A MYO1D MYO1E MYO3A MYO6 MYO9B MYRF N4BP2L2 NAA50 NAALADL2 NABP1 NADK2 NANP NAPSA NBEAL1 NCKAP5 NCOA3 NDC1 NDE1 NDRG1 NDRG2 NECAP2 NEDD1 NEK7 NEK9 NEO1 NES NET1 NETO2 NEU4 NFATC1 NFE2L2 NFE2L3 NFIA NFKB2 NFKBIZ NHLRC2 NHSL1 NID2 NINJ2 NIPA1 NIPAL4 NKTR NKX2-2 NKX6-2 NLRC4 NLRC5 NMI NOD1 NOL11 NOS3 NOTCH1 NOTCH2 NOVA1 NPC1 NPHP3 NPNT NQO1 NR2C1 NR2E1 NR3C1 NR4A2 NRAS NSMAF NSUN3 NT5DC1 NTRK2 NUBP1 NUBPL NUDCD2 NUDT12 NUDT5 NUFIP2 NUP160 NUP210L NUP214 NUS1 NUSAP1 NXPE2 NXPE3 NXT2 OCLN OGT OLFML1 OLIG1 OLIG2 OLR1 OMG OPALIN OPLAH ORC4 ORMDL2 OSBPL3 OSBPL8 OSBPL9 OSGEPL1 OTUD4 OTUD7B OXSR1 P2RX4 P2RX7 P4HA1 PABPC4L PACSIN3 PADI2 PAFAH2 PAG1 PAK2 PALLD PALS1 PAN2 PAN3 PANK3 PAOX PAPOLA PAPPA PAQR4 PAQR6 PAQR8 PARD3 PARP10 PARP12 PARP4 PATL2 PAWR PAX6 PAXBP1 PBRM1 PCDH18 PCDH9 PCDHA2 PCDHGA8 PCDHGB2 PCDHGB4 PCDHGB6 PCDHGB7 PCDHGC3 PCF11 PCGF5 PCMTD1 PCMTD2 PCSK6 PCYT1A PDCL PDE1C PDE5A PDE7A PDE8A PDGFRA PDIA4 PDIK1L PDK4 PDLIM5 PDPR PDS5A PDZD8 PEAK1 PEX1 PEX12 PEX13 PEX2 PEX3 PFKFB1 PGGT1B PGR PHACTR2 PHACTR3 PHC3 PHF10 PHF19 PHF20L1 PHF21B PHGDH PHIP PHKA1 PHKG1 PHLDB1 PHLPP1 PHYKPL PI4K2B PIGC PIGM PIGN PIGP PIGR PIGV PIK3C2A PIK3C2B PIP4K2A PIRT PKD2 PKN2 PKNOX1 PKP4 PLA2G4A PLAG1 PLAU PLAUR PLCD1 PLCD3 PLCG2 PLCL1 PLD1 PLD2 PLEK PLEKHA3 PLEKHA4 PLEKHA7 PLEKHA8 PLEKHB1 PLEKHF1 PLEKHF2 PLEKHG1 PLEKHG3 PLEKHH1 PLEKHO2 PLIN1 PLIN3 PLLP PLN PLP1 PLS1 PLSCR4 PLXDC2 PLXNB1 PLXNB3 PMP22 PNISR PNPLA8 PNPT1 PNRC2 POC1B POFUT3 POGK POLA1 POLD1 POLK POLM POLR1F POMT2 PON2 POT1 POU2F1 POU3F2 POU3F3 POU3F4 POU5F2 PPFIA1 PPFIBP2 PPIB PPIC PPIP5K2 PPM1B PPP1CC PPP1R14A PPP1R15B PPP1R1C PPP1R36 PPP1R3C PPP2R1B PPP2R3A PPP2R5A PPP6R3 PRCP PRDM7 PREX1 PREX2 PRIM2 PRIMA1 PRIMPOL PRKAB1 PRKCH PRKD3 PROCR PROSER1 PROX1 PRPF39 PRR18 PRR5L PRRG1 PRRG4 PSAT1 PSD2 PSMB9 PSTK PTAR1 PTBP1 PTBP3 PTMA PTP4A1 PTP4A2 PTPN11 PTPN12 PTPN13 PTPN2 PTPN21 PTPRCAP PTPRZ1 PTTG1IP PTX3 PUS10 PUS7L PVALB PWWP2A PYGM PYGO1 QDPR QKI RAB21 RAB23 RAB30 RAB31 RAB33B RAB9A RAD21 RAD51B RAD54L2 RAF1 RALGAPA1 RALGAPA2 RALGAPB RAP1A RAP1B RAP2C RAPGEF6 RASL12 RASSF2 RASSF8 RAVER1 RAVER2 RB1 RBBP9 RBL1 RBL2 RBM12 RBM12B RBM14 RBM15 RBM28 RBM41 RBM4B RBM7 RBMX RC3H1 RCAN3 RCBTB1 RCBTB2 RCOR1 RCOR3 RDH10 RDX RECK REEP3 REEP4 REL RELA RELT REST RETSAT RFFL RFTN2 RFX2 RFX4 RGCC RGL2 RGS1 RHBDD1 RHBDF2 RHOBTB3 RHOG RHOJ RHOQ RHPN2 RIBC1 RIF1 RIN2 RIOK3 RIPK2 RMDN1 RMI1 RMND5A RNASE1 RNASET2 RNF103 RNF125 RNF13 RNF138 RNF141 RNF144A RNF20 RNF213 RNFT1 RNGTT ROCK1 ROM1 RP2 RPE65 RPL30 RPS13 RPS6KA5 RRAS2 RRM2B RRP1B RSAD2 RSPRY1 RTKN RTTN RUFY2 RYK S100A8 S100B S1PR1 S1PR3 S1PR5 SAAL1 SACM1L SAMD4A SAMD9L SAMHD1 SASH1 SASS6 SBSPON SCAMP4 SCARA3 SCARB2 SCARF1 SCD SCHIP1 SCLY SCML2 SCRN3 SDC2 SEC11C SEC24A SECISBP2L SEMA3C SEMA4D SEMA6A SEMA6D SENP1 SENP7 SEPHS1 SEPSECS SERHL2 SERINC5 SERPINB1 SERPINB9 SERPINE2 SERPINF2 SERTAD3 SETD3 SETD7 SF3B1 SFMBT2 SFRP1 SFRP2 SFSWAP SFT2D1 SFT2D2 SFT2D3 SFTPC SGCB SGCD SGK1 SGK2 SGK3 SGMS1 SGMS2 SGPP1 SH3GL3 SH3TC1 SH3TC2 SHC4 SHPRH SHROOM4 SIAH1 SIGLEC1 SIKE1 SIRT2 SIX4 SKA2 SKIL SKP2 SLAIN1 SLAIN2 SLC10A5 SLC11A2 SLC12A2 SLC12A4 SLC12A6 SLC12A9 SLC15A3 SLC16A1 SLC20A2 SLC22A15 SLC22A23 SLC25A13 SLC25A30 SLC25A33 SLC25A36 SLC25A37 SLC29A3 SLC2A10 SLC2A12 SLC30A4 SLC30A6 SLC30A7 SLC31A2 SLC35A3 SLC35A5 SLC35B3 SLC35D1 SLC35D2 SLC38A2 SLC38A3 SLC39A8 SLC44A1 SLC44A3 SLC45A3 SLC4A2 SLC4A4 SLC4A5 SLC52A3 SLC5A11 SLC5A12 SLC5A3 SLC6A9 SLC7A11 SLC7A7 SLCO3A1 SLFN11 SLFN5 SLITRK2 SLMAP SMAD5 SMARCA5 SMARCAD1 SMC4 SMC5 SMIM15 SMUG1 SNAP23 SNCAIP SNRNP48 SNTB1 SNTB2 SNX13 SNX14 SNX18 SNX22 SNX27 SNX29 SNX33 SNX5 SOAT1 SOCS6 SORBS1 SOS2 SOWAHC SOX10 SOX17 SOX2 SOX21 SOX6 SOX9 SP1 SP3 SPAG1 SPAG9 SPAST SPATA1 SPATA25 SPDL1 SPECC1 SPG11 SPOCK3 SPOP SPP1 SPPL2A SPRED1 SPRTN SPSB1 SPTSSA SRGAP1 SRPK3 SRRM1 SRSF1 SRSF10 SRSF11 SRSF2 SRSF3 SRSF5 SS18 SSH2 SSPN SSR1 SSR3 ST18 ST6GALNAC3 ST7L ST8SIA6 STAC3 STAG1 STAG2 STAM2 STAT1 STAT2 STC1 STEAP3 STK17B STK32A STK32B STK38 STRN STX17 STX2 STXBP2 STXBP3 STXBP4 STYX SUCLG2 SULT1A3 SUMO4 SUN2 SUPT20H SUZ12 SWT1 SYAP1 SYCP2 SYNCRIP SYNE2 SYNE4 SYNGR2 SYPL1 SYPL2 SYTL3 SYTL4 SZRD1 TACR3 TAF12 TAF2 TAGAP TAGLN2 TAL1 TANC1 TANK TAP2 TARDBP TAS2R4 TBC1D12 TBC1D15 TBP TBX19 TBX6 TCEA1 TCEANC TCF12 TCF3 TCF4 TCF7L2 TCIRG1 TCTN3 TDRD6 TEK TEP1 TES TESK2 TET1 TET2 TET3 TEX14 TEX15 TF TFAP2C TFDP1 TFEB TFEC TFRC TGFB2 TGFBI TGFBR1 TGFBR2 TGFBR3 TGIF1 TGIF2 TGM2 THADA THAP1 THBS2 THBS4 THEMIS2 THOC1 THOC2 THSD7A TIA1 TIAL1 TIMELESS TIMM21 TIMP3 TIMP4 TIPARP TJAP1 TJP1 TJP2 TLN1 TLR3 TLR4 TLR6 TM4SF1 TM9SF3 TMBIM1 TMC6 TMC7 TMCC3 TMCO1 TMCO6 TMED2 TMED5 TMED7 TMEM106A TMEM106B TMEM123 TMEM125 TMEM144 TMEM156 TMEM161B TMEM167A TMEM167B TMEM168 TMEM170A TMEM170B TMEM184A TMEM215 TMEM217 TMEM218 TMEM229A TMEM243 TMEM260 TMEM278 TMEM33 TMEM38B TMEM39A TMEM41B TMEM45A TMEM45B TMEM47 TMEM63A TMEM68 TMEM69 TMEM71 TMEM81 TMEM87A TMEM98 TMF1 TMTC2 TMTC3 TMTC4 TMX1 TNC TNFAIP6 TNFAIP8 TNFRSF10B TNFRSF13C TNFSF10 TNFSF13B TNKS TNKS2 TNPO1 TOB1 TOB2 TOP3B TOPORS TOR1AIP1 TOR1B TOR4A TP53BP2 TP53INP1 TP53INP2 TP53TG5 TPP1 TPRN TRA2A TRA2B TRAF1 TRAF3IP2 TRAF3IP3 TRAK2 TRDMT1 TRIM21 TRIM26 TRIM38 TRIM39 TRIM59 TRIM65 TRIOBP TRIP11 TRMT13 TRPC3 TRPM7 TRPS1 TRPV3 TRPV6 TSC22D2 TSC22D4 TSEN15 TSGA10 TSLIG2 TSPAN12 TSPAN14 TSPAN15 TTC14 TTC23 TTF2 TTI2 TTLL4 TTPA TTYH2 TUBE1 TUBGCP4 TULP3 TVP23B TWF1 TXLNA TXNIP TYW5 UACA UBA3 UBA6 UBA7 UBALD2 UBE2D3 UBE2E1 UBIAD1 UBL3 UBN2 UBR2 UBR5 UBXN2A UEVLD UFL1 UGDH UGGT2 UGT8 UNC5B UNK URI1 USHBP1 USP1 USP16 USP18 USP3 USP37 USP40 USP53 USP54 USP6 USP6NL USP9Y UTP14C UTRN UTY VAMP3 VAMP4 VANGL1 VANGL2 VCAM1 VCAN VCL VEGFC VEZF1 VGLL4 VIM VIT VMA21 VMP1 VPS13C VPS26A VPS37A VPS54 VSIG10 VWA1 WDFY1 WDFY2 WDR20 WDR27 WDR41 WDR43 WDR5B WIPF1 WNK1 WNT2B WNT5A WSB1 WSCD1 WWP1 WWTR1 XAF1 XKRX XPO1 XPO4 XPR1 YAF2 YARS2 YBX3 YES1 YIPF4 YIPF6 YOD1 YTHDF3 ZBED6 ZBTB1 ZBTB14 ZBTB20 ZBTB21 ZBTB26 ZBTB37 ZBTB38 ZBTB47 ZBTB6 ZBTB7B ZC3H7A ZC3HAV1 ZCCHC10 ZCCHC24 ZDHHC17 ZDHHC20 ZDHHC21 ZDHHC9 ZEB1 ZEB2 ZFAND6 ZFAT ZFHX4 ZFP62 ZFX ZHX1 ZIC1 ZIC2 ZIC4 ZIC5 ZKSCAN7 ZKSCAN8 ZMPSTE24 ZMYM1 ZMYM6 ZMYND15 ZNF112 ZNF146 ZNF160 ZNF207 ZNF24 ZNF266 ZNF280D ZNF281 ZNF322 ZNF326 ZNF345 ZNF354B ZNF354C ZNF367 ZNF397 ZNF451 ZNF473 ZNF518A ZNF536 ZNF582 ZNF606 ZNF644 ZNF652 ZNF654 ZNF664 ZNF770 ZNF850 ZNF879 ZRANB2 ZSCAN29 ZSWIM6 ZXDC
Column: 41467_2023_37878_MOESM6_ESM.xlsx-Overlap_down-down_mouse_allH-STK38L
Caption: relevance of these data to human depression, we compared them to our recent postmortem study**3**  Supplementary Data 3

Genes (234): ABCA2 ADAMTS18 ADAMTS4 AFMID AMIGO2 ANKRD13A ANLN ANO4 ARHGAP11A ARHGEF28 ARNT2 ARRDC2 ASPA ATP10B BCAS1 BEND4 BEST1 BHLHE22 BTBD9 C10orf90 C16orf95 C21orf91 C2CD2 CA14 CACNA1B CADM4 CARNS1 CBR1 CCDC3 CCP110 CD276 CD82 CDC42EP1 CDC42EP2 CDKN1C CDR2L CEP97 CERCAM CERS2 CILK1 CLDN11 CLIC4 CNKSR3 CNP CNTN2 CPM CRYAB CTNNA3 DBNDD2 DDR1 DEPDC7 DICER1 DIP2A DLGAP2 DMBT1 DNAAF1 DNAH5 DOCK10 DOCK5 DPF2 DUSP10 DUSP16 DYSF EFNA1 ELK1 ELOVL1 ENDOD1 ENPP6 ERBB3 ERMN ERMP1 EVI2A FA2H FAM178B FCHSD2 FGF17 FLT3 FNBP1 FRMD4B FRMD5 GAB1 GAL3ST1 GALNT6 GJB1 GJC2 GLDN GPBP1L1 GPR37 GPR62 GRHL1 GSN HAPLN2 HCN4 HHIP HSD17B4 HTR3B IGSF3 IL12RB1 INF2 INPP4A JAM3 KAT6A KCNG1 KCNK13 KIF13A KIF13B KIF6 KLHDC8B KLK5 KLK6 LAMB1 LDAF1 LDB3 LDLRAP1 LITAF LPAR1 LRRC1 LRRCC1 MAG MAL MAP7 MBOAT1 MBP MCAM MICALL1 MLH1 MOB3B MOBP MOG MTUS1 MVP MYH7B MYLK3 MYO1D MYO1E MYRF NDRG1 NEK10 NEK2 NINJ2 NIPAL4 NOS1 NPAS2 NPBWR1 OLIG1 OLIG2 OPALIN OSBPL5 OTUD7B PAPOLB PDE1C PDE2A PDE8A PHLDB1 PHLPP1 PIK3C2B PIP4K2A PLCL1 PLEKHA2 PLEKHF1 PLEKHG3 PLEKHH1 PLIN4 PLLP PLP1 PLXNB3 PMF1 PNCK PPFIBP2 PPP1R14A PPP2R3A PRIMA1 PRR18 PRR5L PTPRF PTPRH PWWP2A PXK QDPR RASGRP3 RASSF4 RCBTB1 RDX RFFL RHOG RHOU RNF13 RSPH9 RTKN S1PR5 SCUBE1 SEMA4D SEMA6A SERINC5 SFTPC SGK2 SH3GL3 SH3TC2 SIRT2 SLAIN1 SLC12A2 SLC25A13 SLC27A2 SLC44A1 SLC45A3 SLC6A9 SOX10 SOX8 SPATA13 ST18 ST6GALNAC3 SUN2 SYT17 TANC1 TCFL5 TF TMCC3 TMEM125 TMEM278 TMEM63A TMEM98 TPRN TRIM59 TTYH2 UBXN10 UGT8 UNC5B UNK UPRT USP54 WNT3 ZNF276 ZNF536 ZNF664
Column: 41467_2023_37878_MOESM11_ESM.xlsx-Figure_6-6e; 41467_2023_37878_MOESM11_ESM.xlsx-Figure_6-6f

Paper: PMC10110607
